Paper: PMC8873204 (part 3 of 4)
Gene lists read by software from the paper's tables and supplementary files (Rummagene). Names were converted to human gene symbols, whatever the organism studied; row order is not kept.

Column: 41467_2022_28569_MOESM5_ESM.xlsx-2D-Unnamed_3
Caption: hCEcto and hCEcto E6E7 cells were infected with C. trachomatis for 48 h in **2**  Supplementary Data 2
Genes (2033): ZNF276, ATOSA, NINL, B3GNT3, ATXN2, SPOCK1, SBF1, STIM1, WSB1, EPHB2, CCDC146, TBX19, TM9SF3, ZBTB43, TMEM41A, CCN1, MAPK8IP3, RABGAP1L, UNKL, RCC2, ARHGAP40, TMPRSS7, LCE3B, TMEM79, NUTM2G, ZMIZ2, TNFAIP3, JAG1, SLC41A2, SECISBP2L, TNIP1, OBSCN, TNFRSF11A, ADCY4, ADGRG1, HAS2, STOM, ZBTB40, PRSS53, LRRC8A, DHRS3, ERBB3, SPOCK2, ZFHX3, MED15, SESTD1, GPR160, CALCOCO1, PNPLA6, ENC1, IGSF3, EFNA4, BRD1, PCMTD2, MLXIP, MYD88, ARHGAP30, FCRLA, CD63, SLC26A5, EVC, BMF, BLTP1, NECTIN4, ITGAX, SEMA3F, CELSR2, HK2, IGFN1, RIGI, C2CD2L, EGR4, ETNK1, KIRREL1, CECR2, ZSCAN29, HNRNPU, OAS2, TRIM31, CNOT4, RNF180, GPM6B, ZNF587, NAIP, TIA1, TPPP, ULBP2, FEZ2, FRMD5, NBPF10, PLSCR2, NEK6, VPS18, TM4SF1, YOD1, CNTNAP3, KRABD3, GPATCH2L, ETV6, DBNL, CXCL10, DGKQ, ACTN1, CD83, TPCN1, ATP6V0A1, DBP, SHISA2, ZFYVE1, SLC35E1, LHFPL2, CLSTN3, CCDC9B, TMEM51, DGKA, GJC2, TAPBP, CASP10, SUCO, TPST1, PTK2B, DMKN, KIF26A, TMBIM1, NPAP1, LMNTD2, SEC14L4, RSKR, OGFR, SLC9A7, ROS1, PRB3, ZSCAN20, DSG4, PRSS22, TGFB2, MYORG, PHF12, SLC6A13, NEURL3, SLC7A1, ZNF426, MATCAP1, ELOVL7, CYBC1, FBXW10, PIM1, SCAMP4, PDE2A, SLC39A14, SLC29A1, IL32, SPRR2A, PLEKHO1, SUGP2, GABRP, RFTN1, ABCB8, HM13, C1GALT1, MBOAT1, PSMC2, PCID2, TSPAN1, LGI4, CHFR, COL5A1, CCNL1, FA2H, PLK3, SEMA3A, RALGAPB, B4GALT4, HSPG2, VSIG10L, HMOX1, FSTL3, CD82, TRAF4, YIPF3, RNF207, TFAP2A, ABL2, RABGAP1, STX1A, NECTIN2, UBAP1L, GK5, RDH10, ZFTA, PRP4K, ZNF251, GADD45B, CAPN3, AQP7, GCLM, PPP1R12C, GJD4, PLOD1, NOTCH3, LDLR, ARVCF, HYAL1, SCNN1D, CBX6, IL6ST, TDRD5, PDZD2, MAGT1, ANKRD10, TGFBI, MST1, EFNA1, NBPF1, GSAP, USP54, LRCH1, WHAMM, KLHL21, TRAPPC3L, MRTFB, KLK7, SGSH, CPAMD8, TRIM8, INPP4B, DNM1L, SVIL, ZMYND15, TMEM41B, ATG9A, TARS3, PPIAL4C, ASAP2, DNAJB12, PLAU, VHL, ERBB2, CD99L2, HERC2, ITGA1, NRG1, FICD, BRWD1, MACO1, ZNF710, HSPB8, PLA2G7, IFNA4, WNT7B, PIGL, ISG15, GNE, P4HB, CAVIN4, KIAA0319L, KCNG1, TIMP3, FAAH2, HOXD1, PLXNB2, PDXDC1, APOL6, SOCS3, CCDC142, TTC9, KMT5C, OGT, CLDN12, FAM219B, INSR, WFDC10B, CAPN8, SPANXN5, ZNF100, DVL1, SGSM2, C6orf47, SEMA4C, FZD7, ASPH, MT-ATP6, SEC61A1, ADCY6, GALNT14, SPEN, AMTN, SCX, DCBLD1, MYO6, TLE4, ANKRD9, CLN8, DDR1, SDC4, DCAF5, TNFSF14, SMOC1, CTSZ, TLNRD1, ARPC4-TTLL3, TRIM38, CEMIP2, AGFG1, TMC7, NUAK1, GTF2IRD1, NFKBIZ, C5orf15, PANX1, NNMT, PIGG, OS9, PLGLB1, ITGB1, TNK2, BEND7, YPEL1, LAMA3, MRC2, CA9, TFPI2, SLC38A7, GEM, FNDC11, GARRE1, MYOZ3, PKD1L2, WFDC12, LIPH, ESYT1, MMP7, FAM229A, ITGB3, NBPF14, SETBP1, TMEM63B, NAALADL2, AKAP12, CYP3A7, DGAT1, SOAT1, ITGB5, WTAP, IL4R, COL4A2, MX1, CFAP96, FGFRL1, B3GNT5, NFAT5, SERPING1, F11R, FURIN, BCORL1, BHLHE41, TSC22D2, CCDC107, MFSD11, TRAM1, CTAGE4, PPP6R1, RSRP1, TET2, MDH1B, ATP9A, CD2BP2, RUSC2, B4GALT1, CNNM4, ARL17A, ATP11A, IL17RC, QSOX1, SLC37A3, SMAD7, LAMP1, PNMA2, DSCAM, LNPEP, CAPRIN2, HLA-C, LIMS2, OSMR, TRIML2, TMCC2, NOXA1, TRAF2, MAN2B2, SPINT1, SLC13A2, HES4, GABBR1, MAN1B1, FZD10, SLC35F6, HOMER1, SRC, PLCH2, ZNF692, IGSF8, PCDHGA12, HERPUD1, PVR, TTC9C, GPC2, SLC67A2, EME2, LILRB3, PORCN, GBP5, RECQL5, LCN2, CD276, KCNF1, HES2, NIPA1, LAMB3, C8orf44-SGK3, ATAT1, TGFBR1, SCNN1A, INPPL1, SUN2, COBL, KRT79, RBMS1, ZC3H12A, DMTF1, CDKN2B, COL4A1, SMAP1, TUG1, DAPK3, ENTPD6, FRYL, NEU1, RAP1GAP2, HRH1, IFI27, OVOL1, TTC21A, REN, KDM5B, SCNN1B, EREG, PPARD, SEMA3C, IFNAR2, BEAN1, USP32, SFI1, DHCR7, CLCN7, TMEM178B, TAB3, SQSTM1, SHROOM4, TXNDC11, MYO1E, IL7R, SLC4A3, CREBRF, KMT2C, GPR68, TNFRSF6B, VNN1, MPDZ, CEP170B, VSIG10, PEDS1, EPPK1, QPCT, VCL, FBXL20, ARSA, SH3TC2, KCNMB3, ACCS, MAN2A1, SPRY2, TLK2, BCL3, C1QTNF6, IFI6, SH3GLB2, IGHMBP2, PPT2, NYNRIN, LMO2, JUND, TCL1B, RGPD5, GOLGA7B, KLK5, SULT6B1, TRMT44, HLA-F, SIN3B, CDC42BPG, ANKRD30BL, SLC2A10, ARHGAP29, PELI1, TRIP12, GPR63, LRRC8E, TMEM238L, ANKZF1, CYP51A1, PITX1, ADRB2, MMP9, LEPROT, NPHS1, IL36RN, TRAM2, IL22RA1, UBAP2, ITGBL1, ZNF345, PCDH1, PHC2, TRIO, CLCN6, DTNBP1, SPRED3, CYB5R2, BLID, WASHC1, CCNC, CDKN1C, CDCP1, PPP2R5B, ANKDD1B, ATP1B1, ALCAM, DRC10, CSNK1G2, TJP3, ZXDC, PDLIM7, RTN4, TSC1, TOR1AIP1, TNFRSF10B, ANKRD30A, OSBPL3, MICAL3, LMBRD1, FOLR1, INVS, TMEM131, TTC14, ITPR2, COG5, SAMD8, CHKB, DUSP5, PHF20L1, SCARB2, PIK3CD, PSAP, NCOR2, TMEM45B, ABCC1, CYP2S1, CD68, ULK1, SYVN1, VPS13A, KDM6B, IL15, TRIM11, TMCC1, LRP10, DAG1, RNF208, MISP, PLEKHG5, COL6A6, MBD1, AP1S3, RNF44, ZDHHC11B, PFKFB4, PAQR7, LENG9, LUC7L3, BAMBI, CRYGS, GCNA, SP100, BNIP3L, TOR4A, LCE3C, PPP2R2D, DPY19L1, FLRT2, RAD9A, EDN2, GOLGA6L9, PCDHGA2, FAM219A, SEMA7A, PRDM2, FRAS1, SEC14L1, MAPRE2, ANO9, GPRC5B, GOLGA6C, FOLR3, TTYH3, ARSI, EXOC7, KDM4C, LUZP1, SUSD6, SLC38A12, ARID3B, KDM5C, PSEN1, CXCL3, AFG2B, CBLN3, ATP13A4, HS3ST1, VIPR1, SLC4A1, ZNF75A, MFAP2, OGA, APLP2, ZSWIM8, CFLAR, ESAM, IL17C, TRIM56, AKAP13, CLDN1, FSTL1, BTN2A1, HECTD4, TM9SF4, CTIF, DACT1, LNX1, FLNB, IFNGR1, LOXL2, BORCS8, NEBL, SLC25A25, MYH14, TARDBP, GOLGA8R, LMF2, FCHO2, CLPTM1, ZBTB34, FST, TIAM2, NFE2L1, RNF24, TSPAN2, PCSK9, STAT1, SLIT1, SYT1, PLAT, UGGT2, ITGB7, ASTN1, EBP, RPA4, ENTPD4, SCEL, EFEMP2, RAP2B, SLC11A2, SH3BP5L, TLR1, PDS5A, SNX3, LZTS2, MPP3, TSC22D4, ZNF445, ZNFX1, C8G, REP15, MST1R, SLC13A5, SEC24A, PLA2R1, CD151, SLC25A16, TBC1D3B, NFATC2IP, SH3KBP1, KLK14, TMTC1, AXL, ATP2C1, FOXP1, MNMIP1, RIPK3, SERINC3, ODF2L, RECK, MT-ND1, GAST, DBN1, MFSD12, MAP2, IRAK2, LCE2D, FHIP1A, SLC39A10, MT1E, AADACL3, KCNK1, SMURF1, CATSPERB, FOXO3, MOGS, CXCL1, EPS15, FBXO32, PLD1, MGAT5, RHBDF2, ELK3, YTHDC1, ZMYM2, PRRT2, AMIGO2, FMO2, SLC7A4, HGSNAT, SLC12A7, ANOS1, ITGB6, CLDN14, KANK1, SNX9, MMP25, DCP2, ADAMTS6, MYO1C, SLC19A3, EGF, SLCO3A1, GRM4, N4BP1, SLC38A10, TMEM86A, OR10A6, RASA2, TBC1D3F, MARCKSL1, GCNT4, UNC80, RRBP1, GCNT3, HAS1, DENR, ZNF865, GUSB, PLCB4, ZNF432, TMEM127, CCL5, KRT23, ABCC10, TGFB1I1, MICALL2, CBFA2T2, PHLDA1, DGKZ, SPTLC2, SERPINA1, KCTD11, ANKRD37, TMEM154, ACVR2A, DOCK4, MYADM, LPIN3, RBM47, DMPK, SEC31B, GLCE, CENPT, NUGGC, DENND2C, SLC33A1, FZR1, FHL2, B3GALT4, B4GALT5, KRTAP3-2, TRANK1, SERINC1, CXCR4, KCTD4, MACC1, RNF122, MET, CMYA5, ABCA7, OAS1, KANK4, PML, SNX33, REL, VOPP1, RNASE7, AMBP, PNPLA3, MTMR11, TMEM115, SHANK2, DEFB4A, ARHGEF28, ALS2CL, C1QTNF1, SMCO2, KHNYN, EBLN2, NEIL1, MOSMO, ATOSB, CAPN14, FOSB, CRTC2, TMEM255B, BCAT1, TRIP10, DMBT1, NTN4, KIDINS220, SLC12A6, ADCY9, CHPF, NKTR, F2RL1, FBXL2, PCDHGB7, NOD2, PLEKHF1, DPYSL2, BAIAP2, TMEM185A, ABCD4, ZNF365, SYNPO2L, KLF6, EPHX4, TRARG1, TAS2R30, ACP3, CLSTN1, PLXNB3, NCEH1, CFAP74, MUC1, PLEC, FAM174B, PTPRU, INSIG2, ASB3, AGO4, BMS1, NUP58, NFKBIA, GPR179, ITGA5, GABRE, TP53INP2, ZDHHC9, TMEM88, CRELD1, MAN2A2, SOX4, STAG2, NBPF11, AMT, GAS6, CCR6, SLC10A6, IL6, ADAMTSL3, COL13A1, PSORS1C1, GAK, DIAPH1, CCNG2, FUT2, IL24, OR7C2, ATP6V0D1, SLC46A3, CLCN3, TAPT1, TIAL1, GNAL, AMOTL2, IGFBP3, TMEM214, LMBR1L, PIEZO1, MYH9, PROM2, DND1, EXT1, TMEM184A, SLC39A13, CEP68, ZFYVE28, FNDC4, NAMPT, THEMIS2, PTCH1, PRSS27, BLZF1, FAM20C, DDHD2, TAF1C, NTM, SLC9A6, ITGB4, ANKRD36B, CDKL5, GPR108, PAFAH1B2, TLR2, C6orf132, EMP2, COX7A1, SLC2A3, SLC16A2, CNN1, COL16A1, STMN4, CPTP, OVGP1, RTEL1, NAA35, CERS5, MAN1A1, CDH3, KIFC2, TEAD3, CDS1, BSDC1, NKAIN2, LARGE2, TCIRG1, ARFGAP1, SPRR2B, CADM1, CYP2W1, DHRS7, MMP19, PRB2, NOG, TTC17, SLC22A14, TICAM1, GPR107, ZNF292, IGSF9, LRRC75B, CTSL, NF1, MTAP, RREB1, SPECC1, MYOM1, CXCR1, SACK1A, KCNT1, CD46, LGALS9C, MYOM3, SCN3B, ANKRD27, TMEM109, VSIR, EXTL3, FAM222A, TMEM102, NOTCH2, MAP1B, ANTXR2, RELT, DNAJC1, SLC25A37, ATAD3B, SMG5, ZNF799, EPB41L2, PDIA6, ELF3, ZSWIM4, ARHGAP32, NFKBIE, CYP3A5, LZTS3, ZNF589, GBP4, CD9, IGSF9B, PRKCSH, SYNE2, TBC1D10C, PXDN, KMT2B, INKA1, CPLANE1, MFSD8, CHRNB1, RDH13, ACTN4, MIEF2, AKTIP, RABGEF1, KLHL28, RNF123, AGRN, TMEM245, SMPD3, F3, CXCL16, PLPP4, CYB561, VANGL1, GRB7, ANO1, CTDSP1, RALGDS, DST, TMEM198, SLC16A12, TMOD3, TMPRSS11E, APCDD1L, GP6, IL13RA1, KRTAP2-3, ABHD8, SYTL4, PPP1R26, ZNF846, CPA6, LZTR1, SELENOS, ADIPOR2, SLC49A4, POMT2, MAB21L4, TNFRSF19, CNKSR1, PRKRIP1, MIDN, NEDD4L, CCN2, NLRP1, CPT1B, KCNJ15, WNT4, PRRG4, DNAAF9, TSPAN14, DDX60L, TP53BP2, SEL1L3, EDN1, NR1D1, SLC12A4, SPG7, TMUB2, IGF2R, ARID4B, CLIP4, MRNIP, GPAT4, PLEKHA6, MARCHF6, SLC15A4, PARP14, LPAR5, CNR1, ULBP3, CCDC144A, CPE, RAP1GAP, TGM2, MYO9B, TPTE, SEC14L3, EXT2, CLDND1, RAPGEF3, LAMC2, ACTR3C, RETREG3, UNC5B, MROH1, ATG2A, ALG13, ADAM9, GPC1, TNFRSF10A, HERPUD2, SDC1, SLC12A2, ARHGAP21, ARHGAP39, CCDC88B, MAGI1, SLFN5, GARIN1A, TTLL5, RALGPS2, MYCN, HIVEP2, GRB10, SQLE, TEPSIN, ERAP2, ANKFY1, BRD7, PLEKHM1, RTN4R, ANKRD36, DDRGK1, TFPI, HSPA5, ADGRG6, LARP6, TCP11L2, PGRMC2, MEX3A, ZFP36, LATS2, VLDLR, LGALS9, HLA-E, CYTH1, SPPL2A, ZNF254, IL11, MARK3, NUAK2, NCF2, TSPYL5, FAT3, CSNK1E, SLC52A2, MMP1, VASN, HR, LMTK2, LGMN, CHST15, SEC14L2, TBATA, BCAP31, PGM2L1, ZBTB17, PSMD5, ANKRD45, KHDC4, SAMD9, SEMA6C, CCDC149, PRRC2B, NFE2, C1QTNF12, DVL3, SH3PXD2B, ADPGK, SCG5, ETV3, TOR1B, NANOS3, SCD5, SNX29, BOD1L1, PGM5, CELSR1, IFNLR1, TPM1, C3orf52, IL36A, RABL2B, FNBP1L, SLC35F2, ENDOD1, COL17A1, ARGLU1, EPHB3, SLC16A3, CYP4F3, HTR7, OR1J1, CXCL17, CAMSAP3, ZFHX2, RNF19B, CYB5R1, RUNX3, SPINT2, LRP12, GTF3C3, PLXNB1, KDM7A, ARHGEF40, SPRR2F, ZNF83, PRB4, MPZL3, TGFBR2, MAP3K9, FSD1L, ATP2B4, CMTM7, LRATD2, CTNS, MICAL2, AKAP9, FRMD4A, OLAH, JUNB, C1orf159, KIFC3, RUNX1, RICTOR, ZDHHC17, C1orf116, CSGALNACT2, OXSR1, SPATA2L, ENGASE, SELPLG, RASA1, SPHK1, RNF121, TEP1, PSG1, TMEM44, MUC16, AP5Z1, RAB43, TMEM117, ADAMTS9, TMEM217, CEACAM3, SLC25A23, ERO1A, DAGLB, PILRA, ZFC3H1, ROBO4, ARHGEF35, SPTBN1, IRF3, MATN2, MFNG, CAMSAP1, LLGL2, STS, TMEM132A, MMP15, STON2, IFNAR1, BTNL2, LRIG2, RNF213, KLHL24, TMEM259, SLC35E4, TNF, CTSK, NPEPPS, CLK1, PAQR6, POGZ, TMBIM6, SAMD4A, CCNDBP1, ARID3A, TIPE3, MAP3K10, BRICD5, IRF6, SRGAP2B, ANKRD13D, DYNC1LI2, SMN1, TRAF1, TPCN2, AZGP1, PRDM10, YIPF4, ILDR1, RHOF, HS3ST2, GAD1, SLC4A2, SNX25, MFAP3, ZFYVE26, C9orf153, PTK7, TRAK1, MAPKBP1, SRSF5, NPHP3, EMP1, BAZ2B, CSF2, ITPR3, TMPRSS11F, PARP12, LCE5A, MNT, SPRR2D, GOLGA6L10, TIPE1, VWA1, ASB15, POU5F1, USP35, PPM1B, FERMT1, AGO1, MACF1, RHBDF1, MT-ND4L, DSG2, HIP1R, LRRC2, SYTL2, TMEM74B, CDC50A, TMC6, STARD3, PTPRF, NABP1, SAA4, MSI1, VTCN1, PIGR, GALNT4, ADAM10, CEP170, MPZL1, MYOF, ITGB8, MT-CO1, ZNF212, ABCA9, LCAT, RNGTT, PDGFC, LPCAT2, COL23A1, FBXW10B, GPR37L1, PHACTR2, ATP7B, SNX19, GNAQ, SLC75A1, ZBED2, LEMD2, ST14, PTPRK, CORO6, XKR6, SLC2A6, ZMIZ1, NIPAL3, ADAMTS1, TRPM4, DSC3, DNAJB9, TMEM87B, ADGRF4, LEMD3, ITPKC, ECE1, YPEL3, FNBP4, RTP4, MMP14, GGT6, RFLNB, FAM171A1, SLC26A11, EGFR, CLDN23, CFB, NIPAL4, TMEM87A, TMPRSS4, BTG1, ZBP1, GAL, PTPRE, TUBGCP6, STXBP5L, ANO6, LRAT, NR2E3, RUFY2, SHC2, CDK10, SUN1, PRDM8, ADGRL2, MACROD2, NPLOC4, NGRN, ABHD17A, MIA2, CLEC18B, CLCC1, DGCR2, SEL1L, COL22A1, UCN2, RSU1, PI4KA, NET1, CLCN5, LRRC74B, ISG20, WNT5B, ANKRD12, CSRNP2, MT-ND4, CRB3, ARF3, HIVEP1, B3GNT4, FBXL17, TMEM62, AFF4, SF1, USP6NL, PPP1R21, ATRNL1, NDST2, SERPINA3, RALGPS1, SOX9, PLD5, VMP1, SLC38A2, FLCN, ARHGEF18, UBR4, NCLN, GALNT6, CIMAP1B, DDX17, EVC2, RELB, STK38, ZNF217, CTSB, NT5C2, SMTN, SRSF11, INAVA, SZT2, SLC22A15, LRRC8C, SLC27A4, ATXN1, RESF1, CALU, DENND3, MUC20, HLA-B, PTPRM, ITPRID2, EHBP1L1, RASA3, ALDH1A3, ALPK1, ARHGEF10L, EDA, SORT1, TMTC2, ITSN2, KCTD12, LRCH3, KLK4, DSG3, FN1, SLC19A2, ANKRD23, CD47, L3MBTL1, EPHA2, NLRP10, IL17RA, MID1, CTSD, PPM1F, TMEM200A, PRPF40A, SEMA4B, SLC46A1, PARP10, SPSB1, PCDHGA3, FAF2, SPSB3, BLACAT1, AREL1, SLC5A3, LEPROTL1, DNAJB6, SRPX, ZNF805, CDH1, VAC14, CANX, BBIP1, ZNF248, SLC2A14, SYS1, HERC6, CYP24A1, SLC9A8, ABCG1, FBXO11, ZXDB, GNRH1, SARDH, PDZK1, LCE2B, MINAR1, DLGAP4, VPS37B, FHIP2A, LTBP2, ZNF234, PLAG1, MARVELD2, RND1, COL7A1, ADAM19, COL12A1, ZNF224, SLC23A3, BMP1, HAL, NDST1, SIGLEC16, SREBF1, DOCK6, PEAR1, LPAR2, NEFM, CFAP20DC, UBN2, TGFB1, AQP3, HLA-G, WDFY3, RDH11, PRR9, SLC25A51, BSPRY, SLC35E2B, ZNF575, LAPTM4A, ERAP1, GOLGA6A, RARRES1, RIPOR3, GCC2, SPTAN1, CAVIN1, PDGFB, DUSP10, TOR1AIP2, EPHB4, NUCB1, PLEKHG1, AAK1, FAXDC2, EIF5, SNRK, CD99, MX2, CIRBP, CCL3, ADAM17, ZNF667, FBLIM1, RAD54L2, CEP95, NEDD9, DIPK2A, ADCY7, ERICH1, PPFIA4, FUT1, TRAF5, RNF217, SFPQ, NLGN2, PLOD3, ZFAT, CLIP2, SLC20A2, BMP2K, CHPF2, LPCAT4, CSPG4, GRIPAP1, BICDL2, TSPAN5, MMP13, JAK3, KLK6, NR6A1, ANKRD11, LCOR, GSDMB, SLCO4A1, RUBCN, MICB, PLAAT4, RAB11FIP1, LYN, AMZ1, MARVELD3, MSMO1, TGOLN2, GALNT3, KMT2A, GOLGA3, USP43, ERP44, MMP3, SULT1A4, GOLGA8F, PLAAT2, TSPAN9, RAPGEF2, ANG, MMP2, TAS2R10, ZFYVE27, CHST11, CD55, EIF2AK3, SETD5, ATG9B, METRNL, EPB41, MATN3, RBM6, SLIT3, LCE2C, MANSC1, LAG3, NDRG1, JUN, IGF2BP2, IER2, JAKMIP3, SACK1E, SERPINB2, NPFF, PCSK5, SLC9D1, TNFRSF25, VANGL2, SLC20A1, TMEM63A, TRPV4, CCDC47, KIF1B, AKAP17A, EDEM1, KLF17, IFNE, MAP7D1, NRBP2, B3GNT2, LEPR, LRRFIP1, MYSM1, MAST4, ZDHHC11, EHF, ITGA2, LASP1NB, ASMT, FAT1, FUT6, MGAT5B, LSMEM1, EPS8L1, LYST, CCDC93, HSD17B7, GALNT2, MBOAT7, PILRB, NFE2L3, MAFK, KIAA1549, PHACTR4, NT5E, LYG1, SLC2A1, ABCB9, KRABD2, DIS3L2, GJB3, GGA1, SLC1A5, ZDHHC13, ABCD1, ATP11C, DIRAS1, NACAD, SNAPC4, SDCBP2, BAZ2A, SLC30A7, FAM193B, ZNF763, TMEM92, AFDN, DOCK9, FUT3, SBNO2, USP53, SLC22A4, SLITRK4, PLEKHA7, CYP2D6, STING1, GNMT, DUOXA2, KCNH2, ACTA1, DTX2, ZBTB1, GPRC5A, METTL21A, KCNK6, TPBG, MSANTD3-TMEFF1, LAT, LRRN1, AMPD3, SPRR2E, KLF12, IRF1, PLXNA4, MEGF6, TACSTD2, GJB7, PTPRCAP, ST3GAL6, IGLL1, VEGFC, GTPBP2, NPTN, IKBKB, ABLIM3, SIRT7, UNC93B1, C15orf62, NFKB2, KDSR, RNF103, P2RX4, NBEAL2, MROH6, KCNK13, PTGFRN, KLHL17, PLEKHN1, CANT1, SLC45A3, TAP1, AFF1, ZBTB46, SAA1, ODAPH, SMG6, FGF11, KIF13B, ETV7, BACH1, BMPR2, COL5A3, C1S, TM9SF2, CHST1, NOD1, SERINC5, ZNF273, RAB3IP, SLC49A3, C11orf96, ITGAV, GTF2I, GRAMD2B, VKORC1, L1CAM, SPDYE2, SAP25, TECPR1, RBM5, IGF1R, FRZB, TSPAN6, RNF39, NBPF15, TNFRSF12A, SLC4A11, KLHL22, SNAPC3, SIRPA, INSIG1, IGFBP7, EXOC6B, KRT80, ZNF469, S100A7A, TOP3B, FGD4, DENND11, PSEN2, LRRN2, PARP4, SGCA, HCAR3, PBXIP1, STXBP6, B3GLCT, C1orf54, PPM1A, SSH2, RARB, SPACA6, RASAL2, PCNX4, ZDHHC2, ELOVL4, ZBED6, SLPI, IL17RD, ZNF266, UBE2I, PFKFB2, RHBDL2, ZGPAT, TMCC3, NXPH4, ABHD2, SLC35A3, SRPX2, SPAG9, HMBOX1, S1PR2, STAT2, SLC25A29, MFSD6, LIPG, FKRP, PTPN21, CRYBG2, SLC44A4, TPM3, INPP5E, PRB1, MXD1, MMP10, UGCG, PRSS8, AMBRA1, GLG1, ASRGL1, GAPVD1, CERS2, BSG, SPARC, CEACAM1, PDIA5, GBA1, WNT7A, CGN, POU2F3, QKI, LSR, ATG16L2, TNFRSF1A, MALL, FAM131A, ZNF697, OFD1, LAMA5, USP33, ST3GAL1, TJP2, BTN2A2, HCAR2, MICA, SYNRG, EZH1, ENKUR, TMEM184B, CKAP4, SLC39A7, ITGB2, ZNF707, ATP6AP1, SOWAHB, PROSER3, HELZ2, S1PR4, RFNG, PCSK4, FNIP1, SPACA4, AJAP1, JMJD7-PLA2G4B, ADAMTS14, NECTIN3, TEX38, MIGA1, DCUN1D3, SLC2A12, SUSD1, PTPRJ, STK40, ITGA3, MBOAT2, MSANTD3, ZSWIM6, MT-ND5, ARK2N, GLIPR2, SMG7, ATXN2L, CENATAC, PKP1, SIPA1, IL6R, TRIB1, UPK1B, MAP3K13, STARD13, CCZ1, NCK2, EGFL8, SLMAP, RORA, SETD4, HOXB5, SFXN3, RNF169, AFAP1L2, CHD2, RBM43, MZT2A, C1orf74, IGFL3, PHLDB3, BMP8B, SPRY4, SAMD9L, LAYN, EIF2AK2, GJD3, CLIC5, COL4A5, MICAL1, DCBLD2, POFUT2, CACNB3, RIC1, IL36G, PCNX2, TIMP2, AVIL, SLC61A1, NRIP2, PTPN12, SLC9A1, ADGRE5, CALD1, HERC4, CD109, SERPINE1, PTGR1, TAP2, AP5B1, RASGEF1B, COL20A1, MAN2C1, MFSD6L, SAT1, DUOXA1, PLOD2, LCE3E, NIBAN2, ZNF526, SLC8B1, PATJ, B3GNT8, FXYD5, ANO8, FMNL2, GOLGA8T, DHX15

Column: 41467_2022_28569_MOESM5_ESM.xlsx-2D-Unnamed_4
Caption: hCEcto and hCEcto E6E7 cells were infected with C. trachomatis for 48 h in **2**  Supplementary Data 2
Genes (223): PHF10, MAFF, GNG4, PBX4, IFI44L, ATF3, DIDO1, RHPN2, ADGRF1, MFGE8, SMPDL3B, CTHRC1, GALNT5, CDK14, IFIT1, GSE1, SALL4, ACKR3, ARHGAP27, CD274, KPNA7, CYP1B1, DENND1B, UBE2H, LYPD5, EMILIN2, HYI, BMP6, LAT2, GOLGA8A, CLDN3, CXCL11, ANXA11, OXTR, ZNF302, SLC45A4, TRIM47, NOTCH4, EGR3, PLEKHG2, FAM221A, IGF2BP3, BST2, COXFA4L3, PLPP2, EP300, BATF2, SLC26A9, COL8A2, E2F1, CDK2, ADRA1B, GRPEL2, MEI1, PLSCR1, CLDN7, CD70, PHTF1, TMEM185B, IL1A, IL1R2, TACC1, G0S2, GSG1, IL23A, NR3C1, STEAP4, MDM4, LAMP3, GDF15, ABHD3, IER3, CSRNP1, ABTB2, NR2C2, WFDC2, PRDM1, ULBP1, CYP27B1, ACVR1, ANKLE2, CLDN4, ZFP57, ARHGEF2, CPNE7, PODXL, LPIN1, ZNF662, APOBEC3B, LMO7, SULT4A1, HSH2D, OSBP2, PTPRH, CMPK2, SLC8A2, RTKN2, ZNF165, HDAC9, IRF9, CYP27A1, ZNF532, NEURL1B, KRT7, CIART, ZMYND8, ATP2C2, ITPRIP, PLCXD1, UNC13D, PDE7A, AFAP1L1, CTDSP2, PARP9, RASA4, BCL2A1, KRT24, RAB42, NR1D2, SANBR, EPCAM, LIF, UBXN11, SKIL, TGFA, SEMA3B, PTGS2, OXR1, NPC1, OCLN, XAF1, CYP1A1, PPP1R15A, CNTNAP3B, FZD8, ZNF821, IFIT3, FOXD1, NPIPB5, RSAD2, IL33R, RASEF, CXCL2, STAG3, SLC38A5, SLC15A3, DCLRE1C, CLCF1, PAQR4, BEST4, SGMS2, FAM167B, FERMT2, SLC35G2, MUC4, L2HGDH, VEGFA, CLIC4, JMJD1C, LY75, APOBEC3A, ARAP3, PLAUR, GJC1, HCN3, EPB41L5, SIGIRR, IFITM1, SPOCD1, PRRT4, SLC6A9, GADD45A, ROBO3, CATSPER2, PGPEP1, MELTF, HBEGF, ANKRD65, GRIN3B, RBM33, TMC5, ATP2A2, THBD, USP18, ADHFE1, TNFAIP2, ENO2, ARID5A, P2RY6, RFX3, FADS2, CXCL8, ARRDC2, MGARP, PARD6B, E2F7, HAPLN3, EPSTI1, MMD, TAGAP, SLC7A2, TBC1D1, CLTRN, MUS81, IFIH1, IRF7, OAS3, MAP3K4, STK17B, MAP3K8, BIRC3, ICAM1, MDK, ADAM8, H1-0, NPIPA1, WEE1, MPRIP, H2BW2, SLC44A2, LRP11, KLHDC7B, NES

Column: 41467_2022_28569_MOESM5_ESM.xlsx-2D-Unnamed_5
Caption: hCEcto and hCEcto E6E7 cells were infected with C. trachomatis for 48 h in **2**  Supplementary Data 2
Genes (401): MCM10, PKMYT1, ANLN, TMEM116, CALHM6, SKP2, CBR3, RUMY1, E2F8, SNRNP25, KIF24, ECM2, SUV39H2, IQGAP3, IARS1, SGO1, POC1A, MTFR2, NUF2, CEP55, TRMT61B, MYBL2, DHFR, PSIP1, PTTG2, PLK1, KRT20, AADAT, CHAF1A, CIT, ARHGAP11A, HENMT1, IGFLR1, CHTF18, HAUS1, CDC7, ZWINT, SLC68A1, CDCA5, BUB1, CDC25A, RNASEH2A, KIF11, PARPBP, GPR19, ITGB3BP, TRIP13, BCL2L12, CHAF1B, TEX30, AURKB, BIRC5, MORN4, WDR62, STAMBPL1, CDC45, LRFN4, LMNB1, SUV39H1, SSRP1, UBE2T, MELK, GATM, SHCBP1, CLXN, TMPO, CDC20, RACGAP1, ZNF90, SMKR1, GTSE1, SUPT16H, USP13, MCM2, RAD51, ORC6, ATAD5, GINS2, KLRG2, KIF23, TAF9B, SPC25, STMN1, POLE2, MCM3, VRK1, JADE2, RRM1, CENPW, RFC4, RPA2, GGCT, CENPF, H4C13, EXOSC2, H4C3, PSPH, BRCA1, MPHOSPH9, DEPDC1, SOX7, GINS4, NEIL3, H2AZ2, PHGDH, ZNF684, MND1, R3HDM1, MEST, MAP7D2, HAT1, CENPA, HYLS1, TIMELESS, RFC2, HIRIP3, CDC25B, NUP155, CDKL1, ZBED3, CDCA8, CKS2, ASNS, TCF19, TMEM38B, MZT1, ANP32E, C9orf152, MCM4, JADE1, CENPE, CENPK, DIAPH3, GTF3A, KIF22, C9orf40, HAUS7, BCL2L10, MCM6, MCM8, H1-1, LIN9, FANCA, EXOSC8, PPM1N, PSRC1, COX15, RINL, SSX2IP, ASF1B, HASPIN, DUT, CENPL, RECQL4, YEATS4, PHF19, HMGN2, RAB36, TMEM121, TPX2, DTL, NCAPD2, CENPQ, CDK1, MYB, SGO2, BUB1B, GINS1, FANCE, MMS22L, POLQ, WBP11, CCNE2, NT5M, LRR1, ZCWPW1, KIF4A, CHAC2, CEP78, CCDC138, NUDT21, PRIM1, DEPDC1B, PRR11, MTHFD1, CKLF, KIF20B, FOXRED2, PCNA, C4orf46, RIBC2, CEP128, F12, EXO1, HNRNPA1L2, DSCC1, DDIT3, CHEK1, CLEC2D, MTHFD2, NUSAP1, CCDC59, WDHD1, TTK, XRCC4, PEG10, RBL1, ERCC6L, RAD54L, RPL39L, ZNF239, RAD51D, ZYG11A, PI4K2B, RGS16, RADX, RAD51C, CDCA2, RFC5, DUS4L, MUTYH, GPSM2, SLC25A21, AGMAT, PRIMPOL, CHEK2, CDCA7, RMI1, LRRCC1, GINS3, AUNIP, SPAG5, CKAP2, MOCOS, HAUS8, MIS18A, CDK4, HMMR, PRC1, TCF15, C5orf34, GART, NEK2, SH3BP4, HMGB2, SPC24, ASF1A, DLGAP5, DLL3, PIF1, RNASEH2B, ALKBH2, ATAD2, CDC25C, SKA1, CFAP300, CKS1B, FBXO5, H4C2, TEDC2, RFC3, PCK2, LRRC58, MCM5, AURKA, BRMS1L, UHRF1, NCAPG, SKA3, PHF5A, RUMY4, SMC2, DZIP1, PTTG1, FKBP5, POLA2, MESP2, FEN1, CCNB2, FAM50B, BORA, KIF15, PSMC3IP, EXOSC9, RMI2, UBE2S, INA, NASP, CDKN3, MAD2L1, AIRIM, UBE2C, SORD, ESCO2, TPM2, MTARC1, PYCR1, CC2D2A, TK1, SYBU, TACC3, ZWILCH, CENPO, AKAP7, CCNA2, H4C4, CBX5, KIF18A, PLK4, CDT1, CKAP2L, PPM1M, CENPN, MAPDA, ORC1, MSH2, MNS1, PLCE1, NCAPG2, DEK, HPDL, FBL, POLA1, TROAP, DDIAS, CENPM, DCK, ASCL2, CCHCR1, KIF2C, CDCA7L, SPDL1, GOT1, PCLAF, TCEA3, NEFH, BAG2, HBA2, HLTF, NUDT15, TIPIN, MTHFD1L, USP1, ZNF689, H2AZ1, RAD51AP1, OIP5, GLS2, PRIM2, MTBP, CENPH, GEMIN2, DNAH14, BLM, ARL9, KIF20A, MKI67, TRIM59, SFXN2, LIG1, FIRRM, PSAT1, SHMT1, H2AX, LETM2, RRM2, ODF2, SLC27A5, TICRR, KDM4D, HELLS, PTP4A1, CDIN1, CCNB1, HMGN4, PHACTR3, ARL13B, FOXM1, TYMS, TSEN15, KIF14, TBC1D5, PAXX, TOP2A, RANBP1, MLF1, PIMREG, PTMA, RDM1, ZNF695, KIFC1, FAM216A, PBK, HJURP, CDCA3, TBC1D31, BCCIP, NDC80, GMPS, FANCI, FIGN

Column: 41467_2022_28569_MOESM5_ESM.xlsx-2D-Unnamed_9
Caption: hCEcto and hCEcto E6E7 cells were infected with C. trachomatis for 48 h in **2**  Supplementary Data 2
Genes (203): ABTB1, PLBD1, GOLGB1, MACF1, SLITRK6, SORCS2, GNAI3, SLC15A1, ANGPTL4, CALB1, IFITM10, IVL, ARHGEF10, GNPTAB, SORL1, PPBP, PKN2, BPGM, GLIPR1, CEACAM5, ZDHHC21, CLDN17, TNXB, SPON2, FLG, HLA-A, SYNPO, DRAM1, CRLF1, P4HA2, PSG6, CNFN, TNNT2, F2R, ECM1, HEG1, ATP7A, TNFSF10, OLFM4, GPRC5C, CYP27C1, PLXNA1, CEACAM7, PKD1, ALPK3, RHCG, ATP6V0A4, SPNS2, SLC1A1, UBD, TRIM22, LARGE1, AHNAK2, SLC6A14, LAMB2, DEFB103B, SAA2, KRT78, ARHGEF1, APP, PCDHGB4, DEPP1, NOTCH1, PTTG1IP, COL1A1, TNC, LEMD1, KPRP, AGPAT4, STRA6, PAM, PCDHB11, YPEL2, PSG8, DSC2, C3, CYGB, CDH13, AHNAK, XYLT2, HOPX, TNFSF9, GPC4, PLXNA3, AHDC1, CST6, CTSC, ABCA1, ENPP4, ATP12A, TMPRSS11B, ERN2, TAS1R3, MFAP5, KLK13, LTBP1, ADAMTSL4, FXYD3, NDRG2, KCP, GJB4, KLK10, LBH, PCDHB14, PMEPA1, DHRS9, CRCT1, ADGRE2, MAP6, THBS1, POR, CDH2, NBEAL1, PCDHB2, TMPRSS2, LCE3D, PCDH9, DKK3, SLC6A2, REEP1, SPEG, BCAS1, WDR45, CRTAM, TENM2, ARHGEF4, PTHLH, PRODH, CWH43, MYEOV, SLC5A1, DLG1, SPINK5, PIK3IP1, KLK12, SLC6A6, CD86, ITGA6, RNF222, MAFB, GLS, GBP3, SERPINE2, ATP13A2, ASPRV1, FAP, TMPRSS11D, CXCL6, CERCAM, VIM, SERPINB7, A2ML1, PSG3, PSG5, PGLYRP4, CCNL2, KRT16, PPP2R2C, HDAC7, INHBA, TET1, CTSV, TNFRSF10D, TP53INP1, VPS9D1, PSCA, TAGLN, IDS, THSD4, CD44, BMP2, FADS3, C6orf15, CD59, LCE1C, CEACAM6, DSE, SLC17A5, MGAT1, COL18A1, PRSS23, IGFL1, ESYT3, CHST2, PI3, SLC27A1, GPSM1, SIRPB1, CDSN, COL27A1, SLAMF7, MAL, ZNF746, LYPD3, PSG2, S100A7, SH3PXD2A, VSIG2, MXRA5, PNPLA2, CXXC5, SULF2, IGF2

Column: 41467_2022_28569_MOESM5_ESM.xlsx-2D-Unnamed_11
Caption: hCEcto and hCEcto E6E7 cells were infected with C. trachomatis for 48 h in **2**  Supplementary Data 2
Genes (12): SYNJ2, BBS5, ACAP3, NPL, LAMB1, SMG1, MRPS16, PSMD10, YY2, HSCB, PUDP, UXT

Column: 41467_2022_28569_MOESM5_ESM.xlsx-2D-Unnamed_12
Caption: hCEcto and hCEcto E6E7 cells were infected with C. trachomatis for 48 h in **2**  Supplementary Data 2
Genes (5): VGLL3, XRCC3, RGS9, PDE4DIP, HNRNPA3
